Gene lists read by software from the paper's tables and supplementary files (Rummagene). Names were converted to human gene symbols, whatever the organism studied; row order is not kept.

Genes (7): IL10, ADM, IL6, VEGFA, CCL2, SERPINE1, IL4
Column: v1.xml-Table_1-Genes_mouse

Paper: PMC7075728
